Paper: PMC3467643
Gene lists read by software from the paper's tables and supplementary files (Rummagene). Names were converted to human gene symbols, whatever the organism studied; row order is not kept.

Column: fimmu-03-00302.nxml--Marker
Caption: The OMIP-003 memory B cell panel (Table **2**)  Human memory B cell panel as per Wei et al. (2011)Aqua live/dead dyeCD3CD19IgDCD27CD38CD24CD21CD95CXCR3B220 (CD45 isoform)9G4
Genes (7): CD38, CD27, CR2, CD24, CD19, CXCR3, FAS
